Paper: PMC12048715
Gene lists read by software from the paper's tables and supplementary files (Rummagene). Names were converted to human gene symbols, whatever the organism studied; row order is not kept.

Column: 41431_2025_Article_1792.nxml-Table_2-SNV_Gene
Genes (16): FBXL4, KDM5C, VPS16, WAS, COQ2, LEMD3, GLA, LZTR1, PIDD1, CYP2R1, DYRK1A, HEXA, TNRC6B, NDUFS2, NF1, DEAF1

Column: 41431_2025_1792_MOESM2_ESM.docx-0-Gene
Genes (55): EFTUD2, EXOSC3, NFU1, FBXL4, DEAF1, CYP2R1, KMT2A, FOXP1, CSNK2B, GAA, CSPP1, SMG9, LMNA, HEXA, COL6A2, ATM, SZT2, KDM5C, NIPBL, NDUFS2, CTNS, VPS16, RBM8A, RPGR, DNAJB2, DYRK1A, NCF1, LEMD3, SMN1, CUL3, LZTR1, NF1, NPC1, PIDD1, HBB, LARP7, MANBA, PLA2G6, SLC6A8, SMARCA4, PNKP, COQ2, GLA, PRPF31, MUTYH, FUCA1, PTEN, HDAC8, DYSF, SMARCB1, WAS, TNRC6B, HBA2, HPS1, GALT
